Paper: PMC9528698 (part 38 of 51)
Source: Rummagene, which extracts columns of genes from supplementary tables. Genes are given as human symbols even where the study used another organism, and not in the table's order.

Column: NIHMS1835045-supplement-Supp_table_11_15.xlsx-control_TTN-Gene
Genes (523): A2M, ABCA6, ABCG1, ABRA, ACAT1, ACMSD, ACTB, ACTG1, ADAM23, ADCY1, ADGRA3, ADH1B, ADIRF, ADRB1, AFAP1, AFF1, AFG2A, AGBL3, AK9, AKAP9, AKR1B1, ALPK2, ALS2CL, AMPD1, ANAPC15, ANK2, ANKRD18A, ANKRD6, ANXA1, AP1S2, APOBEC2, APOD, APOE, AQP4, AQP7, ARHGDIA, ARHGEF37, ARMCX4, ASB10, ATP2B4, ATP2C2, ATP5ME, ATRAID, ATRX, AUP1, B2M, B3GALT2, B3GAT2, B4GALNT3, BCAM, BCAP31, BCL11A, BCL6, BET1, BHLHE40, BLVRB, BMP7, BRCC3, BRIX1, BSG, BZW2, C14orf180, C1R, C1S, C3, C7, C9orf72, CA1, CACNB2, CASP6, CBX3, CCDC179, CCDC9B, CCL2, CD63, CDC37, CDCA2, CDH18, CDH4, CDH8, CDIN1, CDS1, CEACAM19, CENPT, CEP85L, CES2, CFAP92, CFD, CHDH, CHPF, CHRDL2, CITED2, CKM, CLCN3, CLGN, CLMP, CLNK, CNN1, CNTNAP3, CNTNAP3B, CNTNAP5, COCH, COL15A1, COL1A1, COL4A2, COL6A1, COL6A2, COPS4, CORIN, CORO6, COXFA4L2, CPHXL, CPNE3, CPS1, CPTP, CRACR2B, CREB3L1, CRIP2, CSMD1, CTSB, CWC25, CXADR, CXorf38, CYBA, DAP, DCN, DDRGK1, DHRS1, DNAH11, DNAH3, DNAJB14, DOP1B, DPP6, DTD1, DUSP1, EDA, EDF1, EEF2K, EFHC2, EGF, EIF4E, ELF2, ELF3, EMILIN2, EML1, ENO3, ENO4, ENOPH1, ENOX2, ENPEP, EPHB1, ERICH1, ETS2, ETV6, EXPH5, FABP4, FAM120C, FAM43A, FAM81A, FBXL13, FBXW7, FBXW8, FGF14, FHIP1A, FHL2, FHOD3, FKBP2, FLOT1, FN1, FOS, FRAS1, FRYL, FTL, FUCA2, G0S2, G3BP2, GALNTL6, GAS2, GATA4, GBX1, GEM, GIMAP8, GMEB1, GNAL, GNG11, GPAA1, GPC1, GPC5, GPD2, GPT, GPX3, GRID2, GRIK1, GRK5, GRM8, GRXCR2, GSS, GSTK1, GZF1, H1-0, H1-2, H2AZ1, H2BC21, H2BC5, HAND2, HCFC1R1, HEY2, HGSNAT, HIGD1B, HLA-C, HRH1, HRH2, HSDL1, HSPB1, HSPB3, HSPB7, HTRA3, ICA1, IDH2, IDO1, IFITM2, IFITM3, IFRD2, IKBKG, IL16, IL17RD, IL1RAPL1, IL1RAPL2, IMP4, IMPA2, ING3, INTS12, IRF2, ISOC1, ITGA3, JUNB, KCNE1, KCNJ14, KCNK3, KIFC3, KLF6, KNG1, KRTAP10-4, KYAT1, LAMA5, LAPTM4B, LARP1B, LARP7, LCORL, LDHA, LIMCH1, LMNA, LNPK, LOXL2, LPCAT3, LPCAT4, LRBA, LRCH4, LRP1, LRRC10, LRRN1, LRRTM4, LSM8, LTBR, LZTFL1, MAGIX, MALT1, MAN1C1, MANBA, MAP2K1, MAPKAPK3, MARCHF11, MCTP2, MEIS1, MEP1B, METAP1, MFSD8, MGP, MGST1, MIB1, MID1IP1, MKRN3, MLF2, MME, MPG, MPPED2, MRPL1, MS4A13, MSRB3, MTA1, MTCH1, MYADM, MYH6, MYL3, MYL6, MYO1E, NAA15, NCALD, NDC80, NDUFA1, NDUFB1, NDUFB9, NDUFC1, NECTIN1, NEURL1, NFE2L3, NFXL1, NIPSNAP3B, NKAIN2, NKX2-5, NOCT, NOMO2, NR3C2, NR4A1, NR4A3, NRXN3, NUDT4, NUP107, NXN, ORC4, OSBPL8, PARM1, PARP9, PCOLCE, PDE1C, PDE4D, PDLIM5, PDP1, PEX5L, PFDN5, PFKM, PHKG1, PIR, PITPNM2, PKIA, PKNOX2, PKP4, PLA2G2A, PLA2R1, PLEKHJ1, PLN, PLP2, PLPP5, PLTP, PMP22, PNRC1, POLD2, POLM, POLR2B, POR, POU6F1, PPA2, PPARGC1B, PPP1R16A, PPP1R1A, PPP1R1C, PPP1R3C, PPP1R3E, PPP3CA, PQBP1, PRELID2, PRSS48, PSMA7, PTDSS1, PTMA, PTP4A3, PYGM, PZP, QRFPR, RAB2A, RAB9B, RABAC1, RABGGTA, RALYL, RANBP1, RAP1GDS1, RAPGEFL1, RAPH1, RASGRP2, RASSF3, RBFOX1, RHOT2, RIGI, RIMKLB, RING1, RNF122, ROBO2, RPL12, RPL13A, RPL21, RPL34, RPLP0, RPLP2, RPS14, RPS17, RPS25, RSBN1L, RSU1, RTL8C, RUNX1, RUVBL1, S100A4, SBK1, SCN1A, SCPEP1, SCUBE3, SDR39U1, SEC24D, SEC61B, SEL1L3, SELENOK, SELENOS, SEMA3A, SEMA5A, SERINC5, SERPINE1, SERPING1, SGCB, SH3BGRL3, SH3KBP1, SHARPIN, SHCBP1, SIGIRR, SIK2, SLC12A7, SLC16A2, SLC1A2, SLC25A39, SLC25A6, SLC29A1, SLC35F1, SLC38A4, SLC4A3, SLC4A4, SLC51A, SLC8B1, SLC9A6, SLCO5A1, SMARCAD1, SMIM35, SMTNL2, SMYD1, SPAG16, SPDYE1, SPDYE16, SPDYE2, SPDYE5, SPHKAP, SPSB3, SSBP2, SSUH2, ST3GAL2, STARD7, STAT3, STEAP2, STIM2, STPG2, STRIP2, STX10, STXBP6, SUMF2, SYNM, SYT2, TANC1, TBX20, TCEAL9, TCF4, TECRL, TENM4, TESC, TF, TIMP1, TLL1, TLL2, TMA7, TMEM144, TMEM168, TMEM219, TMEM220, TMEM230, TMEM258, TMEM65, TMEM67, TMSB10, TMSB4X, TOB1, TOGARAM2, TPM2, TPTE2, TRABD, TRAPPC1, TRIQK, TRMT112, TRMT9B, TRPC4, TSHR, TSPEAR, UBAP2, UBE2K, UBE3D, UBQLN2, ULK3, UPF3B, UQCR11, URM1, USP39, VAT1L, VIPR2, VPS35, VWC2, WASF1, WDFY3, XBP1, XRCC4, YWHAZ, ZCCHC2, ZFP36L1, ZGRF1, ZNF251, ZNF260, ZNF331, ZNF521, ZNF7

Column: NIHMS1835045-supplement-Supp_table_20_8.xlsx-control_LMNA-Gene
Genes (468): A4GALT, ABHD12B, ACADVL, ACE2, ACTB, ACVRL1, ADA, ADAM19, ADAMTS4, ADAMTSL2, ADH1B, ADIRF, AGBL1, AGBL5, AKR1B1, AKR1C1, AKR1C2, AKR1C3, ALG3, ALK, ANKRD2, ANKRD35, AP5Z1, APBB1IP, APEX1, APLNR, APOD, APOE, AQP7, ARFIP2, ARG2, ARHGAP29, ARID3A, ARL4D, ARL6IP5, ARMC7, ARMCX3, ATF6B, ATF7IP2, ATP5IF1, ATP5MC1, ATP5MC2, ATP5MG, ATP6V1G1, B2M, B3GAT2, BANK1, BAX, BCL3, BHLHE40, BICDL1, BIN1, BLVRB, BMX, BPGM, BRK1, BTG1, C1R, C3, C7, CACNB2, CARHSP1, CATSPERB, CAVIN3, CBX1, CC2D2B, CCDC107, CCDC12, CCDC192, CCDC200, CCL11, CCL2, CCN1, CCN5, CD248, CD63, CDAN1, CDC42EP1, CDIPT, CDK18, CDK5RAP3, CFD, CFL1, CHRD, CHRDL2, CLCF1, CLEC12A, CLIC1, CLNK, COCH, COL6A2, COPS6, COPS8, COX5A, COX5B, COX6A2, COX7A1, COX7C, CRLF3, CTNS, CTSC, CTSL, CXCL1, CYCS, CYGB, CYP4Z1, DAZAP2, DBI, DCC, DCXR, DDAH2, DDX39A, DHRS3, DHRS7, DOCK6, DPP10, DRC2, DRC9, EDNRB, EHD1, EID1, EIF5A, ELANE, EMILIN1, EMP3, ENG, ENO1, EPHX1, ESRRA, ETV4, FADS2, FADS3, FAIM2, FAM120AOS, FAM184A, FBLIM1, FBXL18, FGF10, FHL3, FILIP1, FILIP1L, FIS1, FKBP14, FLOT1, FLT3, FMNL1, FSD2, FYRD1, G0S2, G6PD, GAPDH, GAS1, GPAT3, GPR155, GPR75-ASB3, GPRC5A, GPX4, GRID2, GRIK1, GRIN3A, GSTK1, H1-0, H2AJ, H2AZ1, H3-3B, HEATR4, HES1, HEXB, HIC1, HIGD1B, HLA-A, HLA-C, HMCN2, HOOK2, HSBP1L1, HSPB3, IAH1, ID2, IDH2, IER2, IER3, IFI35, IFITM2, IFITM3, IGFBP4, IMP4, INSRR, IRAK2, IRX3, ISYNA1, JTB, JUNB, KANK2, KANK3, KAZN, KCNE4, KCNQ1, KIFC3, KLF10, KNG1, KPNA2, KRT10, LAMC2, LAMC3, LAMTOR5, LAPTM4A, LARP6, LDHA, LDLR, LGALS1, LPCAT4, LRP1, LRP4, LRRC23, LRRC39, LSP1, LYSMD3, MACROH2A2, MAP3K19, MARCHF2, MARCKSL1, MED18, MEGF11, MESD, MGP, MGST1, MIDN, MIEN1, MKRN3, MLF2, MPDU1, MPG, MPP7, MRGPRF, MROH2B, MRPS21, MRPS26, MSC, MT-CO1, MT-ND1, MT-ND2, MTCH1, MTFR1, MTHFR, MTUS2, MUS81, MYD88, MYH13, MYL3, MYL6, MYL9, NARS1, NAT9, NCBP2, NDUFA1, NDUFA6, NDUFB1, NDUFS8, NEB, NFE2L3, NGF, NGFR, NMNAT2, NMRK2, NOCT, NOVA1, NPPC, NQO1, NRBF2, NUBP1, NUCB2, NUPR1, OAZ2, OLFM2, ORMDL2, OST4, PAM16, PARK7, PCDH15, PCOLCE, PDE10A, PDGFRB, PDIA3, PDPN, PDZK1, PECAM1, PFN1, PGCKA1, PGD, PGM1, PGRMC1, PHKG2, PIGH, PIR, PKD2L2, PKM, PLAC9, PLAU, PLAUR, PLCXD3, PLET1, PLN, PLPBP, PLPP7, PNRC1, POLA2, POLD2, POLR2F, POU5F1, PPARGC1B, PPIB, PPL, PPP4C, PRB2, PRICKLE1, PROK1, PSMA4, PSMA7, PSMB3, PSME1, PTGES2, PTGIR, PTGIS, PTMA, PTP4A3, PTPRO, PZP, R3HDML, RAB11A, RAB13, RABAC1, RAPGEFL1, RARRES1, RCC1, RELB, RGR, RIC3, RIPOR3, RNF212B, RNF24, RNF5, ROMO1, RPL10, RPL11, RPL13A, RPL15, RPL21, RPL27A, RPL3, RPL31, RPL34, RPL36AL, RPL38, RPL41, RPL7, RPL8, RPLP0, RPLP1, RPLP2, RPS17, RPS18, RPS25, RPS27A, RPS6KL1, RPS7, RPS8, RRP7A, S100A4, S100A6, SATL1, SCUBE3, SEC14L2, SEC61B, SELENBP1, SELENOK, SELENOS, SEMA3A, SEMA4B, SEPTIN9, SERF2, SERPINE3, SERPINF1, SGF29, SGK1, SH3BGRL3, SH3GL2, SH3RF2, SHKBP1, SHMT1, SIGIRR, SIRT6, SLC1A2, SLC25A6, SLC2A6, SLC47A1, SLC5A9, SLC6A9, SLCO2B1, SMG6, SMIM10, SMYD1, SNRPG, SOCS3, SPDYE1, SPDYE16, SPDYE2, SPDYE2B, SPDYE5, SPHK1, SQSTM1, ST3GAL5, STK32B, STUM, SUMF2, SUSD1, SYN3, TAC4, TBX20, TCEAL9, TCF24, TCF7, TGFB1, TIGAR, TIMM13, TIMM17A, TIMM8B, TIMP1, TINAGL1, TLE2, TM4SF1, TMA7, TMC7, TMEM100, TMEM147, TMEM176B, TMEM45A, TMEM87B, TNFAIP6, TNFRSF19, TPI1, TPM4, TRABD, TRIM47, TRIP10, TRPM3, TUBA1B, TUBB, TUFM, TVP23B, TXNRD1, UBTD1, UBXN1, UQCRC1, UQCRFS1, USP39, VASN, VEGFD, VMP1, WDR74, XBP1, XPO5, YDJC, ZNF281, ZNF335, ZNF385A, ZNF565, ZNF749, ZNF831

Column: NIHMS1835045-supplement-Supp_table_20_8.xlsx-control_PKP2-Gene
Genes (317): ABCB8, ACTN1, ADA, ADAM19, ADAM22, ADAMTS17, ADAMTS19, ADAMTS4, ADAMTSL2, AFAP1, AGBL5, AIF1L, AKR1A1, AKR1C1, ALG11, ANGPT2, APLNR, APOL3, ARF4, ARG2, ARHGEF2, ARHGEF3, ARHGEF40, ATP1B3, AVIL, AZIN2, BAG2, BBOX1, BCL3, BHLHE40, BHLHE41, BLVRB, BMP1, BRF2, BZW2, C3, CA1, CA3, CALU, CAPN5, CATSPERB, CCDC34, CCDC8, CCDC97, CCL11, CCL2, CDC42EP1, CENPO, CERS3, CFAP97, CHD3, CHD4, CHRDL2, CHRM2, CHSY1, CLCF1, CLDN14, CNTD1, COL12A1, COL15A1, COL1A1, COL1A2, COL5A1, COL6A2, COPS6, CTSC, CYB561, CYSLTR2, DAB2, DAB2IP, DAP, DDX18, DHX34, DNHD1, DOCK6, DPT, DRC2, E2F4, EDNRB, EHD1, EIF2S2, ELANE, ELN, EMID1, EMILIN1, ENAH, ENG, EPS8L2, ETHE1, ETV6, FAM171A1, FAM227B, FAT1, FBLN1, FGF7, FHL3, FILIP1, FLNB, FLOT1, FMNL1, FN1, FRMD6, G0S2, GALNT16, GFPT1, GLI2, GLIS2, GNA14, GNAO1, GNL3, GOLGA2, GPR153, GPR157, GPRC5A, GRK5, GUCY1A1, GXYLT2, H4C3, HAS1, HES1, HGF, HIC1, HIVEP3, HK1, HNRNPAB, HOOK2, HSPD1, ID2, ID3, IER3, IER5L, IGFBP4, IL4R, INSRR, ISG20, KANK2, KCND3, KCNE4, KCNQ1, KDELR3, KIAA1671, KIFC3, KLF10, KLHL15, KLHL5, KPNA2, KSR1, LDHA, LDLR, LGALS2, LITAF, LOXL1, LRP1, LRRC23, LSAMP, LSP1, LTBR, MAGEF1, MAP1A, MARCKSL1, MCFD2, MIDN, MPDU1, MPP7, MRC2, MRGPRF, MSC, MTFR1, MTHFD1L, MTHFR, MYH13, MYH6, MYL9, MYO15A, MYOF, NAB2, NAMPT, NAV1, NEK6, NEURL1, NGF, NGFR, NID2, NMT1, NOC2L, NOCT, NOVA1, NPPC, NPTX2, NR4A3, NRBF2, NTRK1, OPN1SW, ORAI2, OSMR, PALMD, PAM16, PCDH18, PDE10A, PDE1C, PDE7A, PDGFRB, PECAM1, PGCKA1, PGD, PHGDH, PHLDB3, PIK3C2B, PKD1L3, PKM, PKNOX2, PLA2G2A, PLAC9, PLAT, PLAU, PLAUR, PLCXD3, PLEKHA4, PLEKHA6, PLEKHG3, PLIN3, PLXND1, POU5F1, PPL, PPP1R14B, PRICKLE1, PTGFR, PTGIR, PTGIS, PTRH2, RAB13, RAI14, RARA, RARRES1, RELB, RGS10, RHBDD3, RIPK2, RMND5B, RNF122, RNF123, RNF152, RNF24, RRBP1, RWDD1, SAMD11, SBNO2, SDF2L1, SEPTIN9, SERINC5, SERPINB9, SERTAD4, SH3PXD2A, SHC3, SHMT1, SLC1A2, SLC25A25, SLC39A7, SLC5A9, SLC7A1, SLC7A5, SLCO2B1, SMG6, SOCS3, SPACA6, SPATA12, SPCS2, ST3GAL4, ST3GAL5, ST8SIA1, STAT3, STEAP1, STK10, STK32B, STUM, SURF4, SUSD1, SYNJ2, TAC4, TACC2, TBC1D22B, TBX20, TCHP, TES, TFRC, TIGAR, TLE2, TMED3, TMEM176B, TMEM216, TMEM45A, TNC, TNFAIP6, TNFRSF12A, TNFRSF19, TNFRSF1B, TNRC6C, TRABD, TRIB2, TRIOBP, TRIP10, TRMO, TSPAN33, TUBA1B, TYMP, TYR, UNC5B, UQCRFS1, VASN, XBP1, XPOT, YIPF5, ZCCHC24, ZNF219, ZNF335, ZNF385A, ZNF436

Column: NIHMS1835045-supplement-Supp_table_20_8.xlsx-control_PVneg-Gene
Genes (489): A4GALT, AAMP, ABCF1, ACE2, ACTC1, ACVRL1, ADA, ADH1B, ADH5, ADIRF, AKR1C1, AKR1C2, ALG3, ALKBH2, ALPK2, ANGPTL1, ANGPTL2, ANKRD2, APEX1, APLNR, APOD, APOE, AQP7, ARF4, ARL4D, ARL6IP4, ARMCX3, ARPC5, ARPC5L, ART3, ATF4, ATP1B3, ATP5F1D, ATP5MC1, ATP5MC3, ATP6AP2, ATP6V1G1, B3GAT3, BAIAP2L1, BICDL1, BLOC1S4, BLVRB, BMX, BSG, BTG1, C14orf119, C1QTNF1, C1R, C1S, C3, C6, C7, CACNB2, CATSPERB, CBR1, CBX3, CCDC192, CCL2, CCNC, CCT5, CD248, CD38, CD63, CDC37, CDC42EP1, CDC42EP2, CDK18, CEBPB, CEBPD, CEBPZ, CERS3, CFD, CGGBP1, CHCHD1, CHRDL2, CIAO2B, CKAP4, CKM, CLTB, CNTNAP2, COCH, COL6A2, COMMD2, COPS6, COQ10B, COX20, COX5B, COX7A2, COX7C, COXFA4, CRYAB, CSF1, CSKMT, CTSC, CTSL, CWC25, CXCL1, CYB561D1, CYC1, CYCS, CYGB, CYP4X1, CYP4Z1, CYSLTR2, DAZAP2, DBI, DDX18, DHPS, DHRS3, DMAC2, DNAJB12, DNHD1, DNPEP, DNTTIP2, DPP6, DUS3L, DYNLT2, EDF1, EDNRB, EEF1B2, EFCAB10, EID1, EIF1, EIF4A1, EIF4A2, ELANE, EMC6, EMD, EMILIN1, ENO1, EPHX1, ERBB4, ERI2, EYS, FADS3, FAIM2, FAM184A, FAU, FGF10, FGF12, FICD, FLYWCH2, FMNL1, FSD2, FST, FTH1, FTL, FUOM, FYRD1, G0S2, G6PC3, G6PD, GAPDH, GAS1, GGT5, GLRA1, GPC5, GPX3, GPX4, GRIK1, GTF2A2, H2AJ, H3-3B, HACD1, HAX1, HDHD3, HES1, HMGN3, HMOX2, HNRNPH2, HSPB7, ID2, ID3, IER5L, IFI35, IFITM2, IFITM3, IFRD2, IGFBP4, IMP4, JTB, KANK3, KAZN, KCNE4, KCNQ1, KLF10, KLHL31, KPNA2, KRT10, LAMC2, LAMTOR5, LAPTM4A, LARP6, LDB3, LDHA, LPAR6, LRP4, LRRTM3, LSAMP, LSM8, LYSMD3, M6PR, MACROH2A2, MAGEH1, MAOA, MAP1LC3A, MARCKSL1, MAT2A, MCFD2, MDH2, MED10, MED18, MGP, MGST1, MIEN1, MLF2, MLST8, MLX, MOB3A, MOB4, MPDU1, MPG, MRGPRF, MROH2B, MRPL50, MRPS15, MRPS21, MRPS26, MRTO4, MS4A13, MSC, MT-ATP6, MT-CO1, MT-CO2, MT-CO3, MT-CYB, MT-ND1, MT-ND2, MT-ND4, MT1X, MT2A, MTCH1, MUTYH, MYBPC3, MYH6, MYL3, MYL6, MYL9, MYOC, NAT9, NDUFA1, NDUFA6, NDUFAF4, NDUFB4, NDUFS2, NDUFS6, NEBL, NECAB3, NFYB, NGF, NKX2-5, NOCT, NPPC, NPTX2, NT5C, NUPR1, OAZ2, OLFML3, ORMDL1, OST4, OSTC, PABPC1, PBDC1, PDGFRB, PEX16, PFDN5, PFN1, PGAM1, PGCKA1, PGF, PHGDH, PHKG2, PIM3, PIP4P2, PIP5K1B, PKM, PLA2G2A, PLAA, PLAC9, PLCXD3, PLEKHJ1, PLIN5, PLN, PLTP, PNKP, PNN, PNRC1, PNRC2, POLD2, POLR2C, POLR2L, PPARGC1B, PPIB, PPIL1, PPL, PPP1R3C, PRDX1, PRDX3, PRELID1, PRKAG1, PRSS48, PSMA3, PSMA7, PSMC5, PSMD7, PSME1, PTGIR, PTMA, PTMS, PTP4A3, PYURF, QTRT1, RAB11A, RAB13, RABIF, RACK1, RAD23A, RAMP1, RAN, RARRES1, RASD1, RBM23, REDIC1, RGR, RHOT2, RHPN2, RIC3, RIPOR3, RMND5B, RNF212B, RNF5, RNF7, RPL10, RPL10A, RPL11, RPL12, RPL13, RPL13A, RPL14, RPL15, RPL18, RPL21, RPL22L1, RPL23A, RPL27, RPL27A, RPL28, RPL29, RPL3, RPL34, RPL35A, RPL36AL, RPL4, RPL41, RPL6, RPL7, RPL7A, RPL8, RPLP0, RPLP1, RPLP2, RPS14, RPS15A, RPS16, RPS17, RPS18, RPS19, RPS2, RPS21, RPS23, RPS25, RPS27, RPS27A, RPS28, RPS5, RPS6KL1, RPS7, RPS8, RPS9, RPSA, RWDD1, RYR2, S100A4, S100A6, SEC61B, SELENBP1, SELENOM, SELENOS, SELENOT, SEPHS2, SERF2, SERPINF1, SERPING1, SERTAD3, SF3B5, SH3BGRL3, SIRT6, SLC18A2, SLC25A3, SLC25A5, SLC26A5, SLC2A6, SLC38A2, SLC52A2, SLC5A9, SLC75A1, SNRPB2, SNRPG, SOCS1, SPCS1, SPCS2, SPDYE2, SQSTM1, SRI, SRP14, SRP9, SRSF10, SRSF3, SSR2, ST3GAL5, STRAP, SUMO1, SYF2, TBX20, TC2N, TCEAL8, TCEAL9, TDG, TECRL, TEX30, THAP7, TIMM17A, TIMM8B, TLE2, TMA7, TMBIM6, TMED9, TMEM147, TMEM176A, TMEM179B, TMEM208, TMEM258, TMEM47, TNFRSF12A, TNFRSF1A, TNNT2, TOB1, TPBG, TPI1, TPM2, TRABD, TRDN, TRIM47, TRMT1, TRMT10C, TRMT112, TSKU, TTN, TUBA1B, TUBB, TUBB4B, TUFM, TXNRD1, UBXN1, UFC1, UQCC3, UQCRFS1, USP39, VASN, VASP, VEGFD, VPS28, XBP1, YIF1A, ZBTB6, ZNF22, ZNF565, ZNF593, ZNF830

Column: NIHMS1835045-supplement-Supp_table_20_8.xlsx-control_RBM20-Gene
Genes (204): A4GALT, ACE2, ACTN1, ADA, ADAM19, ADAMTS1, ADAMTS19, ADAMTS4, ADH1B, AGBL5, AIF1L, AKR1C1, ANKRD33B, APLNR, APOE, ARHGAP28, ARHGEF3, BMPER, BMX, BRF2, C3, C6, C7, C8orf34, CACNA2D3, CADM3, CATSPERB, CCBE1, CCDC192, CCL11, CCL2, CD248, CD38, CDH18, CHRDL2, CHRM2, CHSY1, COL15A1, COL28A1, COX5A, CRKL, CXCL1, CYSLTR2, DAP, DLK1, DNHD1, DOCK8, DPH3, DPP6, EDC3, EDNRB, ELANE, EMILIN1, EPHA6, FAM184A, FBLIM1, FGF10, FGF12, FGF7, FLNB, FMNL1, FSHR, G0S2, GFRA1, GNAO1, GPC5, GPR157, GSE1, HDAC1, HES1, HMCN2, ID2, IDH2, IER5L, IGDCC4, IGFBP4, IMP4, INSRR, ISG20, JAG1, KANK3, KAZN, KCNE4, KCNJ10, KCNQ1, KLHL15, KRT10, LARP6, LDLR, LINGO2, LMO3, LSAMP, LSP1, MARCKSL1, MCTP2, MELTF, MGST1, MOB3A, MPP7, MRGPRF, MROH2B, MRPL47, MT-ATP6, MT-CO1, MT-CO2, MT-CO3, MT-CYB, MT-ND1, MT-ND2, MT-ND3, MT-ND4, MT-ND5, MT-ND6, MT1M, MYH7, MYL3, MYL6, MYL9, NDUFB3, NGF, NPPC, NRBF2, OSR2, PAK1, PAM16, PCDH18, PDE10A, PDE1C, PDGFRB, PEBP4, PECAM1, PHGDH, PKM, PKNOX2, PLAC9, PLAU, PLCXD3, PLEKHG3, PLPP3, PLXND1, PNRC1, PPARG, PPL, PPP1R3C, PRICKLE1, PRKAG1, PTGFR, PTGIR, RAB26, RARRES1, RGR, RHOJ, RIPOR3, RNF212B, RNF24, RPL13A, RPL31, RPS23, RPS27A, RPS6KL1, RSL1D1, S1PR3, SEC14L2, SELENBP1, SELENOK, SEPTIN9, SERINC5, SH3PXD2A, SHMT1, SLC16A12, SLC19A3, SLC51B, SLC7A1, SLCO2B1, SNTG1, SORCS1, SPDYE2, SPDYE5, SREBF1, SRM, SRPX, ST3GAL4, ST3GAL5, STUM, SUSD1, TC2N, TIGAR, TLL1, TMEM100, TMEM150C, TNC, TNFAIP6, TNFRSF12A, TNFRSF19, TRIM29, TRIM47, TUBA1B, TUBG1, UQCRFS1, VASN, VEGFD, WT1, ZNF385A, ZNF589

Column: NIHMS1835045-supplement-Supp_table_20_8.xlsx-control_TTN-Gene
Genes (715): A4GALT, ABCF1, ACADVL, ACE2, ACSM5, ACTB, ACTG1, ACTN1, ACVRL1, ADA, ADAMTS1, ADAMTS12, ADAMTS19, ADAMTS4, ADAMTSL2, ADCY3, ADH1B, ADIRF, AGBL1, AGBL5, AIF1L, AKR1C1, AKR1C2, ALDH1A3, ALG3, ANGPTL1, ANGPTL2, ANKRD33B, ANKRD55, APLNR, APOD, APOE, APOL3, APOL6, APOO, ARF4, ARFGAP3, ARHGAP28, ARHGEF3, ARID3A, ARL16, ARL4D, ASB6, ASS1, ATG101, ATP1B3, ATP6V1F, ATP6V1G1, AURKAIP1, B2M, BANK1, BAX, BCL3, BHLHE40, BICDL1, BIN1, BLVRB, BMPER, BMX, BTG1, BZW2, C11orf96, C12orf60, C17orf58, C1R, C1S, C3, C6, C7, C8orf34, CA1, CACNA2D3, CADM3, CALCRL, CALR, CATSPERB, CAVIN1, CAVIN3, CBX3, CBX6, CCBE1, CCDC106, CCDC192, CCL11, CCL2, CCN1, CCT6A, CD248, CD38, CD63, CDC42EP1, CDC42EP2, CDH18, CDK18, CEBPB, CEBPD, CERS3, CFD, CFL1, CHD4, CHI3L2, CHRAC1, CHRD, CHRDL2, CHRM2, CILP, CIMAP1B, CLCF1, CLIC1, CNTN5, CNTNAP2, COCH, COL15A1, COL6A1, COL6A2, COL9A3, COPS6, COPS8, COQ10B, COXFA4L2, CSF1, CTSC, CTSL, CUEDC1, CXCL1, CXCL12, CYFIP2, CYGB, CYSLTR2, DAP, DARS2, DAZAP2, DBI, DDAH2, DDIT3, DLG4, DLK1, DNMT1, DNPEP, DOCK2, DOCK8, DOK1, DPP10, DRAP1, DRC2, DTX1, DUSP1, DYNLL1, EDC3, EDF1, EDNRB, EEF1A1, EEF1B2, EEF2, EFNA1, EGR3, EID1, EIF1, EIF3G, EIF4A1, ELANE, EMC6, EMD, EMID1, EMILIN1, EMP3, ENG, ENO1, ENPEP, EPAS1, EPHA6, EPHB1, EPHB6, EPHX1, ESRRB, ETS1, EVA1B, EYA1, FABP4, FADS1, FAIM2, FAM171A1, FAM184A, FAU, FBLIM1, FBXO44, FBXW5, FGF10, FGF7, FICD, FILIP1, FILIP1L, FLOT1, FMNL1, FST, FTH1, FTL, FUOM, G0S2, G6PD, GADD45B, GADD45GIP1, GAS1, GBE1, GLIS2, GNAO1, GNL3, GPAT3, GPC5, GPR157, GPRC5A, GPX3, GPX4, GRIK1, GRIP2, GSS, GSTP1, GTF2IRD1, GUCY1A1, H1-0, H2AJ, H2AZ1, H3-3B, HAS2, HDAC1, HES1, HIC1, HLA-C, HMBS, HMCN2, HNRNPAB, HSP90B1, HYAL2, ID1, ID2, ID3, IER2, IER3, IER5L, IFI35, IFITM2, IFITM3, IFRD2, IGDCC4, IGFBP4, IL18R1, ILF2, IMP4, INSRR, INSYN2B, IRAK2, IRX3, ISG20, ITPRID1, JUNB, KANK2, KANK3, KAZN, KCND3, KCNE4, KCNJ10, KCNQ1, KCNV2, KIF26B, KLF10, KLF4, KLHL15, KLHL26, KLHL5, KPNA2, KRT10, L3HYPDH, LAMC2, LAMTOR4, LAMTOR5, LAPTM4A, LARP6, LDHA, LDLR, LGALS1, LGALS2, LIMK2, LIN7B, LINGO2, LMNA, LPCAT2, LRCH4, LRIF1, LRP1, LRP4, LRRC23, LRRC59, LRRC75A, LRRN4CL, LSAMP, LSP1, LTBR, LYSMD2, LYSMD3, MACROH2A2, MAK16, MAN2A2, MANF, MAOA, MAP1LC3A, MAP3K19, MARCHF3, MARCKS, MARCKSL1, MAT2A, MCFD2, MEDAG, MELTF, MFAP2, MGP, MGST1, MIDN, MIEN1, MIS18A, MKRN3, MLF2, MPDU1, MPG, MPP7, MRGPRF, MROH2B, MRPL27, MRPS21, MRPS26, MRPS6, MSC, MT-ATP6, MT-CO1, MT-CO2, MT-CO3, MT-CYB, MT-ND1, MT-ND2, MT-ND4, MT-ND5, MT-ND6, MT1M, MT1X, MT2A, MTHFD2L, MUS81, MYC, MYD88, MYDGF, MYH13, MYH4, MYH6, MYL6, MYL9, MYO10, MZT1, NAA38, NABP1, NACA, NAMPT, NARS1, NAT9, NCBP2, NDUFAF4, NEK6, NFYB, NGF, NGFR, NHERF2, NID2, NKD2, NOC2L, NOVA1, NPPC, NPTX2, NQO1, NR2F2, NR4A1, NR4A3, NRBF2, NTRK1, NUCB2, NUPR1, OAZ2, OOEP, OSMR, OSR2, OST4, OSTC, OSTM1, P4HB, PAM16, PAMR1, PCBP1, PCDH15, PCDH7, PCOLCE, PDE10A, PDE1C, PDGFRB, PDIA3, PDIA6, PDP2, PECAM1, PFDN2, PFDN5, PFN1, PGAM1, PGCKA1, PGD, PGRMC1, PHGDH, PHLDB3, PIK3C2B, PIM1, PIM3, PIR, PKM, PKNOX2, PLA2G2A, PLAA, PLAC9, PLAU, PLAUR, PLCG2, PLCXD3, PLEKHA8, PLN, PLTP, PLXND1, PNRC1, POLA2, POLD2, POLR2L, POU5F1, PPA1, PPCS, PPIB, PPIL1, PPL, PPP1R3C, PRB2, PRDX1, PRICKLE1, PSMA4, PSMA7, PSMB1, PSMB3, PSMC2, PSMC3, PSMC5, PSMD7, PSME1, PTGES2, PTGFR, PTGIR, PTGIS, PTMA, PTMS, PTP4A1, PTP4A3, PTPRD, PTPRS, R3HDML, RAB26, RAB29, RABAC1, RACK1, RAD23A, RAN, RARA, RARRES1, RASD1, RASSF9, RBM3, RBM42, RCC1, RCN1, RELB, RERG, RFK, RGMA, RGR, RHBDL2, RIPOR3, RNF122, RNF212, RNF212B, RNF24, RPL10, RPL10A, RPL11, RPL13, RPL13A, RPL14, RPL15, RPL18, RPL19, RPL21, RPL22L1, RPL23, RPL23A, RPL27, RPL27A, RPL28, RPL3, RPL31, RPL34, RPL35, RPL35A, RPL36, RPL36AL, RPL37A, RPL38, RPL4, RPL41, RPL6, RPL7, RPL7A, RPL8, RPLP0, RPLP1, RPLP2, RPS11, RPS12, RPS13, RPS14, RPS15, RPS15A, RPS17, RPS18, RPS19, RPS2, RPS23, RPS24, RPS25, RPS27, RPS27A, RPS28, RPS29, RPS4X, RPS5, RPS6, RPS6KL1, RPS7, RPS8, RPS9, RPSA, RTRAF, RXRG, S100A10, S100A11, S100A4, S100A6, S1PR3, SAMD1, SAT2, SATL1, SCARA5, SCCPDH, SCUBE3, SDC3, SDF2L1, SDF4, SEC11A, SEC61B, SEL1L, SELENBP1, SELENOK, SELENOM, SELENOS, SELENOT, SEMA4B, SEPTIN9, SERF2, SERINC5, SERPINF1, SERPINH1, SERTAD3, SGK1, SH3BGRL3, SH3GL2, SH3PXD2A, SHISA5, SIRT6, SLC19A3, SLC1A2, SLC25A6, SLC26A5, SLC2A3, SLC2A6, SLC38A2, SLC38A4, SLC39A7, SLC51B, SLC52A2, SLC7A1, SLCO2B1, SMG6, SNRPG, SNTG1, SNX3, SOCS3, SOX9, SPCS1, SPDYE1, SPDYE2, SPDYE5, SQSTM1, SRA1, SREBF1, SRM, SRPX, SSR2, SSR4, ST3GAL5, ST8SIA1, STEAP1, STEAP1B, STEAP4, STK10, STK32B, STRAP, STUM, SUMO3, SURF4, SUSD1, SYN3, SYVN1, TBX2, TBX20, TC2N, TCEAL9, TCF21, TCF24, TFRC, TGFB1, TGFB3, THBS2, TIGAR, TIMM17A, TIMP1, TIMP3, TINAGL1, TLE2, TLNRD1, TM4SF1, TMA7, TMED3, TMED9, TMEM100, TMEM147, TMEM150C, TMEM160, TMEM176A, TMEM176B, TMEM208, TMEM258, TMEM45A, TMSB4X, TMTC4, TMUB1, TNC, TNFAIP2, TNFAIP6, TNFRSF19, TNFRSF1A, TOB1, TPI1, TPM2, TPM4, TPT1, TRAPPC1, TRIB2, TRIM47, TRIP10, TRMT10C, TRMT112, TSPAN14, TSPAN33, TSTD2, TUBA1B, TUBB, TWIST1, TXNDC17, TXNRD1, TYMP, UBA52, UBXN11, UBXN8, UQCC2, UROD, USP39, VASN, VASP, VEGFD, VEZF1, VMP1, VWC2L, WBP2NL, XBP1, XPO5, YRDC, ZBED11, ZC3H12A, ZFP36, ZFTRAF1, ZNF250, ZNF335, ZNF385A, ZNF408, ZNF513, ZNF589, ZNF593, ZNG1A

Column: NIHMS1835045-supplement-Supp_table_12_7.xlsx-control_LMNA-Gene
Genes (26): AR, ASB10, CDC42EP3, CDK6, ELF3, EMILIN2, GRXCR2, HECW2, HRH2, LHFPL6, MMP23B, NDRG3, PDE1C, PLCG2, PRELID2, RIMS2, SDK1, SELENBP1, SH3RF2, SLC12A7, STXBP6, TMEM65, TNFAIP8, TRIQK, VIPR2, ZNRF1

Column: NIHMS1835045-supplement-Supp_table_12_7.xlsx-control_PKP2-Gene
Genes (21): ABCA1, ATP2B4, FANCC, GGT7, GRIP1, KCTD10, MAN2A2, NSD2, OBSL1, PRKACA, PSMD7, RGS3, RSBN1L, SON, SSH1, SYNM, SYPL2, TOMM70, URM1, ZNF521, ZNRF1

Column: NIHMS1835045-supplement-Supp_table_12_7.xlsx-control_RBM20-Gene
Genes (31): ATP2B4, CCL2, CEP85L, COMTD1, ENO1, GNAI3, GRXCR2, HEATR5B, HRH2, IDH2, LRRTM4, LSMEM2, MARCHF11, MTUS2, MYO19, NFE2L3, NKAPL, NRP1, PGM1, POLM, PRELID2, RALYL, SMCO1, STRIP2, STXBP6, TEX2, TLL2, TMEM220, TMEM65, URM1, VIPR2

Column: NIHMS1835045-supplement-Supp_table_12_7.xlsx-control_TTN-Gene
Genes (22): ACER2, ADAM23, AR, BMP7, CORIN, DOP1B, EDA, ELF3, ETV6, GRM8, GRXCR2, HRH2, KIFC3, LRRTM4, PDE1C, PPL, PRELID2, SH3RF2, SPHKAP, TESC, UNC5B, URM1

Column: NIHMS1835045-supplement-Supp_table_11_12.xlsx-LMNA_control-Gene
Genes (538): ABAT, ABCG2, ABHD2, ACSL4, ACSS3, ACTR6, ADGRG7, AGPAT5, AIFM1, AIG1, AKTIP, ALAD, ALDH6A1, ALDOB, ALG13, AMPH, ANKRD20A1, ANKRD33B, ANKRD46, ANTXR2, ANXA11, AP3M2, APBB3, APPL2, ARFGEF3, ARGLU1, ARHGAP24, ARHGAP26, ARHGAP42, ARL13B, ARRDC3, ASNSD1, ATAD2, ATG2B, ATOH8, ATOSA, ATP11B, ATP2C1, ATP6V1B2, ATRNL1, ATXN7L1, AZIN1, B3GALNT2, B3GALT5, BAIAP2, BBOF1, BCL2, BCL2L1, BHMT2, BICD1, BLMH, BLZF1, BMP8A, BRD8, BTBD8, C11orf65, C12orf56, C14orf132, C1orf198, C1orf21, C21orf91, C5AR1, C5orf46, C6, C6orf62, CA2, CA8, CAMLG, CAPN9, CASP4, CASP5, CASQ2, CAST, CAT, CBFB, CC2D2A, CCDC6, CCDC7, CCDC93, CCNB1IP1, CCT7, CDC37L1, CDC5L, CDKL5, CECR2, CEP20, CEP350, CEP43, CEP44, CFAP221, CFAP69, CFL2, CHD1L, CHD7, CHIC2, CHKA, CHMP4B, CHST3, CLEC16A, CLEC20A, CLHC1, CNST, COL23A1, COTL1, COX10, CPEB4, CPED1, CPNE8, CRACR2A, CREB5, CRIM1, CRY1, CSGALNACT2, CTNNAL1, CYLD, CYP46A1, DCBLD2, DCTN5, DDX3X, DDX55, DDX60, DHRS3, DHRS4, DHX15, DIAPH1, DIP2B, DMTF1, DNAJB11, DNAL1, DOCK5, DPYSL2, DYNC1I1, DYNC1LI1, DYNC2LI1, EAF2, ECE1, ECHDC3, EDA2R, EDNRA, EFCAB6, EFR3A, EIF2AK3, EIF4EBP2, ELF1, ELP1, ENAH, EPB41L4B, EPHX2, ERAP1, ERCC4, ERI2, EXOSC8, EXOSC9, EXT1, FAM161A, FAM204A, FAM219A, FAM227B, FAM241A, FAN1, FASTKD1, FBRSL1, FBXO42, FERRY3, FGD4, FGFR1OP2, FKBP5, FLACC1, FLG, FMO4, FNDC3B, FNIP2, FOXO1, FOXO3, FREM2, FSTL3, FUS, GABPB2, GBA2, GBF1, GCNA, GEMIN8, GEN1, GFM2, GFOD1, GIN1, GLRB, GNA13, GOLGB1, GPA33, GPCPD1, GPR137C, GPR173, GREB1, GREB1L, GRK3, GTF3C3, GUF1, GXYLT1, HACL1, HBA1, HBA2, HBB, HBP1, HDAC4, HDAC7, HEATR6, HEBP2, HEG1, HEPH, HIPK2, HLF, HMGB2, HMGN1, HMGN2, HSPA4, HSPH1, HYAL4, IER5, IFT140, IFT43, IFT54, IFT74, IGF1R, IKZF2, IL6ST, ILDR2, INO80E, INSR, INTS2, INTS3, INTU, IP6K3, IPO11, IPO5, JAK1, JAK2, JARID2, KATNIP, KCNAB2, KDM3A, KHDC1, KIAA1217, KLF15, KLF9, KLHL36, KPNA3, KPNA4, KRABD3, LDAH, LDLRAD4, LENG8, LEPR, LIN7A, LMO7, LPIN1, LRRC19, LTBP1, MADD, MAFK, MAGT1, MAIP1, MAN1B1, MAOA, MAP1B, MAP2, MAP3K3, MAP9, MBOAT2, MCAM, MED14, MED30, METTL6, MFAP3, MICAL2, MKNK2, MLF1, MLYCD, MON2, MPHOSPH6, MPP4, MRPL33, MRPS31, MSH3, MSH4, MSS51, MT-CO1, MT-CO3, MT-CYB, MT-ND5, MTM1, MTMR14, MTUS1, MXI1, MXRA7, MYO18B, MYOZ2, NAAA, NAF1, NCBP3, NCR3LG1, NECAB3, NEDD9, NEK3, NEURL1B, NF2, NFE2L1, NFKBIA, NHLRC3, NME5, NOC3L, NPHP4, NPL, NUP62CL, OCIAD1, ODC1, OGT, OSBPL11, OSBPL6, OSER1, OSGIN2, OTULIN, OXCT1, OXSM, P3H3, PANK1, PAPLN, PAQR3, PARVA, PAXIP1, PCNT, PCSK5, PDCD4, PDE3B, PDE7A, PDHA1, PDLIM1, PDRG1, PDZD2, PDZD8, PGBD2, PHF21B, PHLDA1, PIK3IP1, PIK3R1, PIP4P2, PITRM1, PITX3, PKD2, PLAGL2, PLCE1, PLK1, PNMT, POLR3F, POPDC2, PPIP5K2, PPM1B, PPM1L, PPP1R42, PPP2CB, PPP4R2, PPWD1, PREP, PRICKLE2, PRKCE, PROM1, PRTFDC1, PRXL2A, PSD3, PSMD8, PTCHD4, PTPN1, PTPN11, PTPN14, PTPN3, PTPRM, PUS10, PWWP3B, QSOX1, RAB11FIP1, RAB11FIP2, RAD21, RAD23B, RASAL2, RBBP6, RBBP7, RBL2, RBPMS, RCN2, RELL1, RFNG, RHOBTB1, RIDA, RIMOC1, RMDN2, RND3, RNF146, RNF217, ROCK2, RORA, RPGR, RPGRIP1L, RPS6KA2, RRAS2, RSRP1, RYBP, SAMHD1, SAMTOR, SAP25, SAV1, SCGB3A2, SCRIB, SECISBP2, SEL1L, SETDB2, SF3B1, SGCE, SGCG, SH3BGR, SHC4, SHOC1, SHQ1, SHROOM3, SLAIN2, SLC13A4, SLC15A4, SLC16A9, SLC19A2, SLC1A3, SLC22A5, SLC25A27, SLC25A30, SLC25A32, SLC35B3, SLC4A7, SLC66A2, SLC7A2, SLC7A8, SLK, SLX4IP, SMAD1, SMC6, SMOC2, SMPX, SNAP47, SNRK, SNTA1, SOCS1, SORT1, SOS2, SPAG1, SPEF2, SPEN, SPINK1, SPMIP2, SRBD1, SRCIN1, SRSF7, STAT4, STRADB, SUGT1, SUN2, SVIL, SYNE2, SYNE3, TBC1D1, TBC1D8, TBPL1, TCAP, TCTN1, TFCP2, TMEM232, TMEM245, TMEM71, TMTC1, TMX4, TOR1AIP1, TPP2, TPST1, TRIM23, TRMT44, TRPC1, TRUB1, TSC22D2, TTC39C, TTLL7, TUB, TUBE1, TXLNB, UBA5, UBE3A, UBE4A, UBR4, UCK2, UGCG, ULK1, UNC50, UNC80, URB1, USP53, UST, UTP23, UTP6, VCL, VPS41, VSTM2L, WASHC2A, WDR35, WEE1, WNT9A, WSB1, XPO1, XPR1, YAF2, YBX3, YWHAG, ZBTB16, ZDHHC14, ZNF106, ZNF117, ZNF189, ZNF385D, ZNF407, ZNF441, ZNF516, ZNF57, ZNF622, ZNF678, ZNF774, ZNF827, ZNF844, ZRANB1, ZSCAN30, ZSCAN5A, ZSWIM6, ZSWIM8, ZUP1, ZYG11B

Column: NIHMS1835045-supplement-Supp_table_11_12.xlsx-PKP2_control-Gene
Genes (329): ABAT, ABCA8, ABCG2, ACSS1, ACSS3, ADAM28, ADGRF3, ADO, AKTIP, ANTXR2, APPL2, ARHGAP10, ARHGAP24, ARHGAP26, ARHGAP42, ARL6, ARMH3, ARNT2, ARRDC3, ASB1, ASIP, ATAD2, ATOSA, ATP2C1, ATPSCKMT, BAIAP2, BCL2, BIRC7, BLM, BRCA1, BRD8, BROX, BTBD8, C11orf65, C12orf56, C1orf21, C5orf46, C6, CA3, CASD1, CAST, CASTOR2, CAT, CBFB, CBLB, CCDC28A, CCDC6, CCDC7, CCDC93, CDK19, CDKL5, CECR2, CEP192, CEP350, CEP43, CFAP58, CFAP69, CFAP70, CFLAR, CIRSR, CNST, COL23A1, COPS7B, COTL1, COX10, CPEB4, CPED1, CRACR2A, CRB1, CREBBP, CREBRF, CRIM1, CSGALNACT1, CTNNB1, CYTH1, DDX60, DHRS3, DHX15, DHX40, DIP2B, DIPK1C, DMGDH, DNAI7, DOCK5, DPYSL2, DYRK1A, EAF2, ECHDC3, EFCAB6, EIF4EBP2, ENAH, EPB41L4B, ERAP1, ERI2, ERN1, EXOC6, FAM13C, FAM161A, FAM204A, FAM227B, FBXO42, FERRY3, FKBP5, FLACC1, FLVCR2, FMR1, FNDC3B, FNIP2, FOXO1, FOXO3, FRMD4B, FRRS1L, GABRB1, GBF1, GEN1, GLT8D2, GNA13, GPCPD1, GPHN, GPR173, GREB1, GRK3, GTF2F2, HACE1, HACL1, HADHB, HBA1, HBA2, HBB, HBP1, HDAC4, HEG1, HIC2, HLF, HMGB2, HMGN1, HMGN2, IFT74, IP6K3, IPO11, JAK1, JAK2, JARID2, KANK1, KCNAB2, KCNIP1, KCTD1, KCTD3, KIAA1217, KIF27, KLF15, KLF9, KLHL36, KRABD3, LAMA3, LDLRAD4, LEPR, LIN7A, LMLN, LMO7, LPIN1, LRRCC1, MADD, MAN1B1, MAOA, MAP3K5, MBNL1, MBOAT2, MCMDC2, MDN1, MED30, MGAT5, MKNK2, MLF1, MPP4, MRO, MSH4, MTMR14, MTUS1, MXI1, MYBPC1, MYLIP, MYOZ2, NECAB3, NEDD4L, NEURL1B, NFE2L1, NFKBIA, NPHP4, NSMCE1, NSUN2, OGT, OSBPL11, OSBPL1A, PANK1, PARD3B, PARVA, PCSK6, PDCD4, PDE7A, PDLIM1, PDZD2, PEBP4, PGBD2, PHYHD1, PID1, PIGQ, PIK3IP1, PIK3R1, PLD1, PM20D2, POLD3, PPM1L, PPP2CB, PPP4R2, PRDM5, PREP, PRIMPOL, PRKCE, PRXL2A, PSD3, PSMD8, PSME4, PTPN1, PTPN14, PTPRM, PWWP3B, RAD21, RAD51B, RASAL2, RBBP6, RBL2, RERGL, RGS11, RHOBTB1, RIDA, RIMOC1, RMDN2, RORA, RPGR, RPGRIP1L, RPS6KA2, RRAS2, RSRP1, SAMHD1, SEC16B, SESN1, SGCG, SGPP2, SHC4, SHLD1, SHOC1, SHQ1, SLC19A2, SLC25A30, SLC30A10, SLC49A4, SLC4A7, SLC66A2, SLC7A8, SMAD4, SMC6, SMOC2, SOS1, SOS2, SPATA17, SPEF2, SPMIP2, SRSF6, STARD13, SULT1C4, SYNE2, TBC1D1, TBC1D14, TBC1D8, TCAP, TDRD9, TERF2, TGFBR3, THBS4, TMEM100, TMEM140, TMEM164, TMEM182, TMEM191B, TMEM232, TMEM245, TMEM260, TMPRSS11A, TMPRSS11D, TMTC1, TNRC6C, TOR1AIP1, TPST1, TRMT61B, TSC22D1, TTC27, TUB, TUBE1, TXLNB, UBALD2, ULK1, UPP2, URB1, USP31, USP53, UTP23, VCL, VPS41, VSTM2L, WASHC2A, WASHC2C, WNT9A, XPO1, YBX3, YWHAG, ZBTB16, ZFAND4, ZFAND5, ZMAT1, ZNF106, ZNF189, ZNF214, ZNF471, ZNF518A, ZNF527, ZNF678, ZRANB1, ZYG11B

Column: NIHMS1835045-supplement-Supp_table_11_12.xlsx-RBM20_control-Gene
Genes (126): ABAT, ABCA8, ABCC4, ABCG2, ACSM5, AGPAT5, AKTIP, APPL2, ARRB1, ATAD2, ATP2C1, ATXN7L1, BEX1, C5AR1, C6, CASP4, CC2D2A, CCNT2, CD226, CDC14B, CNTNAP1, COL16A1, COL23A1, CPEB4, CPED1, CPNE8, DAAM2, DNAI7, DNER, DOCK5, DYNC2I1, EFHD2, ERAP1, ERI2, FAM161A, FAM219A, GABPB2, GCNA, GEN1, GET1, GK3, GLT8D2, GPR173, GRIA3, HBA1, HBA2, HBB, HBP1, HEG1, HMGN1, HYAL4, IFT20, IGSF10, IL5RA, INTU, KATNIP, KIAA0825, L3MBTL4, LAMA3, LDLRAD4, LGI4, LPIN1, MAFK, MAGI2, MAP3K5, MED12L, MICAL2, MISP3, MKRN2OS, MORN4, MTM1, NFE2L1, OGT, PAQR3, PCDH9, PDCD4, PDZD2, PEBP4, PHF21B, PIGQ, PITPNC1, PLCE1, PPM1E, PRKD1, PSD3, PWWP3B, RASSF4, RHOBTB1, RMND5A, RORA, RPGR, RSRP1, SCGB3A2, SH3GL3, SHOC1, SLC16A12, SLC1A3, SLC22A5, SLC66A2, SLC7A2, SLC7A8, SMC6, SNAP47, SNX1, SRCIN1, SRRM1, STX2, SUSD5, SYNE2, TBC1D8, TCTN1, THOC5, TMEM71, TMTC1, TTC23, TUB, UNC13D, UNC80, UPP1, URB1, WNT9A, XPO1, ZMYND8, ZNF423, ZNF471, ZNF578
